Paper: PMC6463957
Source: Rummagene, which extracts columns of genes from supplementary tables. Genes are given as human symbols even where the study used another organism, and not in the table's order.

Column: medscimonit-25-2488.nxml--Gene_symbol
Caption: COL5A2, FN1, THBS1, COL5A1, SPARC, COL18A1, and COL11A1 – were confirmed as hub genes (**Table 2**)  Hub genes in the protein–protein interaction networks identified by cytoHubbaCOL1A1COL3A1COL1A2COL5A2FN1THBS1COL5A1SPARCCOL18A1COL11A1
Genes (10): COL3A1, COL1A1, COL1A2, COL5A2, SPARC, COL5A1, COL11A1, THBS1, FN1, COL18A1
